Paper: PMC8683231
Gene lists read by software from the paper's tables and supplementary files (Rummagene). Names were converted to human gene symbols, whatever the organism studied; row order is not kept.

Column: DM2021-1776567.nxml--Gene
Caption: analysis on the network. In the analysis results, we screened the top 20 genes (**Table 4**)  Topological properties of top20 genesFOSKAT2BICAM1GANABUCHL3LGALS1KRT1FMNL1IGHA1CXCR4PRDX4TSPAN5USP1MMP9IGHMCORO1AUBCWIPF1GPR183RORA
Genes (18): KRT1, MMP9, ICAM1, KAT2B, UCHL3, GANAB, UBC, LGALS1, RORA, USP1, CXCR4, GPR183, CORO1A, WIPF1, TSPAN5, FOS, PRDX4, FMNL1
